Gene lists read by software from the paper's tables and supplementary files (Rummagene). Names were converted to human gene symbols, whatever the organism studied; row order is not kept.

Genes (11): KLF17, CXXC5, SRF, TRIM52, WLS, IL37, GRK2, SPTBN1, MUC1, FHL1, NEK6
Column: cells-08-01235.nxml--Regulators
Caption: Smad proteins are subjected to delicate regulation by various PTMs in liver cancer (**Table 2**)  Regulation of Smad Proteins in Liver CancerFHL1NEK6IL-37ELFPRAJAGRK2TNF-α/IL-1βMUC1TRIM52TIF1γNCX1/TRPC6CXXC5KLF17SRFEVIFoxO3cPLA2αp53

Paper: PMC6829617
